Source: Rummagene, which extracts columns of genes from supplementary tables. Genes are given as human symbols even where the study used another organism, and not in the table's order.

Genes (61): ABTB3 ALDH9A1 ANPEP APOL4 B3GNT5 CALD1 CAPZA1 CCDC9B CCR9 CD200 CD8A CDCP1 CDKN1A CXCL10 DCP1A DPH6 GADD45B GFAP GLG1 HBA2 HELB HES1 HPX ICAM1 IER3 IL1A IMMP1L ITPR3 KIF19 KIF21A KLF5 LDLR LGALS9C LILRA3 MB21D2 MCOLN2 MME MN1 MYADM MYO6 NIPAL2 NR4A3 NRIP1 NRIP3 OSM PCBP3 PDE4B PHLDA1 PHLDA2 RAB11FIP1 SERTAD1 SGCD SHQ1 SLC14A1 SLC37A3 SSRP1 SYTL2 TCL1B TNF TSTD3P ZC3H12C
Column: 41598_2019_50642_MOESM5_ESM.xlsx-Differential_expression-Gene
Caption: expression of 70 genes was altered in EC-LTNPs in comparison with vLTNPs (Supplementary Table **S4**)  Supplementary Table S4

Genes (50): ABTB3 AGAP4 ALDH9A1 ANKRD54 APOL4 C3AR1 C5AR1 CA1 CAPN8 CCR1 CCR2 CD9 CMPK2 DCP1A EML6 EPHB2 EREG FPR1 GBP3 GLG1 HBA1 HBA2 HELB IFI27 IFI6 IFITM3 ITPR3 KIF19 MED20 NDRG4 NIPAL2 NPDC1 NR4A1 NTSR1 PLAUR PPP2R2B PTAFR RRP7A SDC3 SERPING1 SIGLEC1 SIGLEC12 SLC37A3 SSRP1 TGM2 TNFSF13B VWA8 ZNF275 ZNF703 ZNF71
Column: 41598_2019_50642_MOESM3_ESM.xlsx-Differential_Expression-Gene
Caption: The expression of 58 genes was deregulated in EC-LTNP compared with TP-ART (Supplementary Table **S2**)  Supplementary Table S2

Genes (117): ACAA1 AGRN ANKRD22 APOBEC3A ARHGEF4 AVIL AXL BLVRA C2 C3AR1 C5AR1 CA1 CACNA1I CCL2 CCR2 CCR9 CD38 CD9 CMPK2 CTSL CX3CR1 CXCL2 CXCL3 DCP1A DDX60 DOCK4 DPH6 DUSP7 EIF2AK2 ENG EPHB2 EPSTI1 FBP1 GBP3 GFAP GIPR GMPR H1-0 H1-2 HERC5 HERC6 HES1 HESX1 HK2 HMOX1 HSBP1 IFI27 IFI44 IFI6 IFIT1 IFITM3 IL1A IL1RN ISG15 LGALS3BP LHFPL2 LY6E MCF2L MED20 MERTK MLXIPL MNDA MS4A4A MSR1 MX1 MX2 NIPAL2 NR4A1 NRCAM NTSR1 OAS1 OAS2 OAS3 OASL OSBPL11 OTOF PDGFA PDK4 PFKFB4 PLXDC1 PNPT1 PPP2R2B PTCH2 PTGES RHOB RNASE1 RNASE2 RRP7A RSAD2 SDC3 SERPING1 SIGLEC1 SLC37A3 SLCO4A1 SMIM43 SNX18 SPATS2L SRC SSRP1 STAT2 TGM2 TLR7 TMEM51 TNFSF10 TNFSF13B TNS1 TRIM22 TTLL7 TTYH3 UBE2L6 USP18 VDR XAF1 YWHAH ZC3H12C ZNF275 ZNF329
Column: 41598_2019_50642_MOESM2_ESM.xlsx-Differential_expression-Gene
Caption: molecular pathways related with interferon signaling and a defense response to virus (Supplementary Table **S1**)  Supplementary Table S1

Paper: PMC6776652
